Gene lists read by software from the paper's tables and supplementary files (Rummagene). Names were converted to human gene symbols, whatever the organism studied; row order is not kept.

Genes (223): AFF1 BCAS1 CLEC16A PLEK ZBTB7B SLC44A2 TYK2 MAF ENTHD1 IQGAP1 TXK TNIP1 AHI1 TET2 CTSH C1orf52 BCL9L ADCY3 BACH2 TNFRSF1A TGFBR3 HLA-DQB1 TOX2 DKKL1 CNR2 SLC6A16 SLC9B1 HLA-DQA2 ABI3BP SP140 TNFAIP8 SH2B3 HLA-DRA STAT3 CD40 TREH GALC ETS1 MAPK3 BATF3 NFKBIZ HLA-B TSBP1 LPP PDE3B BAK1 TRIM14 NR1D1 MMEL1 SAE1 ZPLD1 CD6 PUS10 CD226 LRRC34 CDH3 CD200R1 ETV7 CD86 TBX6 RGS21 NGRN THADA ERG PXT1 JAK1 SOCS1 BCL6 CARD11 IQCB1 IL12A BATF LEF1 CDHR3 IL7R EVI5 HLA-DQA1 STAT4 BCL10 WWOX IL2RA TNFAIP3 INTS8 SLAMF7 PRXL2B CAMK2G CCR4 VCAM1 FUCA2 CHST12 VMP1 ZNHIT3 AGBL2 PHLDB1 SPRED2 HLA-DRB1 SYDE2 MERTK RGS14 MYBPC3 ILDR1 PHGDH CLEC2D CD58 DDX6 VANGL2 TIMMDC1 PDE4A IKZF3 TRIM71 SLAMF1 IL22RA2 CENPO ZC2HC1A ESPN TSFM CIMAP1B SLC9A8 CXCR4 EPPK1 KCP BTNL2 SMARCA4 ZBTB38 LTBR PRR5L IKZF1 INAVA CD48 IRF8 RUNX3 CD28 ALPK2 MAPK1 MTHFR PITPNM2 LBH MANBA CYP24A1 SLC30A7 FCRL3 IFITM3 RRAS2 PRDX5 CSF2RB IL12B ATXN1 GRB2 GPR65 ELMO1 RHOH EPS15L1 SLC2A4RG MAP3K14 MALT1 B4GALT5 JAZF1 ZMIZ1 PLXNC1 IFNGR2 GATA3 RGS1 FCRL1 MLANA JADE2 NDFIP1 KIF1B SOX8 DIPK1A CD69 TAGAP RAD51B IFI30 FRMD6 SHMT1 NCOA5 BLK TCF7 ASF1A EXTL2 CXCR5 ZC3HAV1 SPMIP7 TRAF3 NLRC5 LIMK2 RNASEL TNIP3 ZNF365 FOXP1 HOXA1 MYC RMI2 PTGER4 HBS1L PLEKHG5 EOMES SLC15A2 MSI2 IGSF23 HHEX LRP2 OLIG3 IL20RA ZFP36L1 DRAP1 OS9 MPV17L2 TNFSF14 UBXN6 ZNF438 GFI1 CBLB ANKRD55 NPEPPS NCF4 LCK RCOR1 GTF2I LY86 DDAH1 THEMIS PRM1
Column: Table_1.xlsx-S1-Unnamed_13
Caption: genes, PubMed ID, sample size, ethical groups, P-value, study accession ID, and platform ( **Supplementary Table S1**)  Click here for additional data file

Genes (119): ZFP36L1 TRAF3 MTHFR JAZF1 DKKL1 SLAMF7 LIMK2 SKAP2 GATA3 RNASEL CENPO TGFBR3 SYT14 ATXN1 ZC3HAV1 MSI2 ETV7 WWOX IQCB1 GALC LBH EPS15L1 PHACTR2 TIMMDC1 PHLDB1 SLC9A8 PHGDH GRB2 PRR5L VANGL2 BATF ETS1 LEF1 IRF5 TNIP3 LRP2 CSF2RB JADE2 SLC9B1 BLK CXCR5 ERG CD86 FCRL1 TNPO3 NDFIP1 AGBL2 MPV17L2 ALPK2 ELMO1 ESPN INAVA TNFAIP8 TET2 TNFRSF1A SLC30A7 LPP CD226 PXT1 IQGAP1 TTC34 RMI2 CD6 SLC2A4RG TNFAIP3 MERTK CBLB CYP24A1 STAT4 CLEC16A TNIP1 TOX2 ZMIZ1 NR1D1 MARCHF1 ANKRD55 IFNGR2 TRIM14 CD40 SP140 SLC44A2 CDH3 PITPNM2 TXK PLXNC1 TNFSF14 JAK1 PLEKHG5 ADCY3 EVI5 SMARCA4 CD58 RGS14 TBX6 AHI1 GFI1 CD69 GNG2 IL7R CHST12 ZBTB38 MYBPC3 STAT3 RUNX3 DDAH1 VMP1 IL2RA BACH2 TYK2 PUS10 MAPK1 NCOA5 KIF1B IKZF3 AFF1 DIPK1A SAE1 SLC15A2 NLRC5
Column: Table_1.xlsx-S1-Unnamed_17
Caption: genes, PubMed ID, sample size, ethical groups, P-value, study accession ID, and platform ( **Supplementary Table S1**)  Click here for additional data file

Genes (232): CENPO SMARCA4 NCOA5 CNR2 FOXP1 AGAP2 LTBR LRRC34 ZMIZ1 KIF1B NFKBIZ MARCHF1 IRF6 CD40 SYDE2 SOCS1 SPMIP7 EVI5 METTL1 VMP1 VCAM1 OS9 BTNL2 CAMK2G SLC2A4RG TSBP1 IQGAP1 RGS1 GPR65 ELMO1 PDE3B NR1D1 NDFIP1 STAT4 TYK2 PTPRK SLC15A2 TAGAP ATXN1 IGSF23 HLA-DRA TSFM SH2B3 RGS14 RMI2 BAK1 TNFRSF1A PRXL2B RHOH RRAS2 HOXA1 TBX6 DDAH1 HLA-DQA2 ZNF746 MERTK PLEK MLANA ZNHIT3 MTHFR HLA-DQB1 AHI1 BACH2 CIMAP1B SLAMF7 HLA-B TNIP3 HLA-DRB1 DIPK1A OLIG3 IL22RA2 LIMK2 EOMES ESPN CYP27B1 SPRED2 GALC VANGL2 FRMD6 LCK CSF2RB MMEL1 KIF21B ERG GRB2 SLC6A16 EPPK1 JAK1 CD86 CD200R1 ZBTB38 ZFP36L1 RNASEL PLXNC1 EPS15L1 B4GALT5 PITPNM2 CARD11 CLEC2D TRIM14 TNFAIP3 NLRC5 DKKL1 GATA3 HHEX SOX8 ZNF365 CTSH CBLB PDE4A TET2 IQCB1 JAZF1 DDX6 NCF4 KCP SLC9A8 LBH MYBPC3 INTS8 THEMIS ZNF438 ABI3BP ETS1 IKZF1 UBXN6 TRAF3 C1orf52 IFNGR2 IL12A FUCA2 PHGDH RCOR1 RUNX3 NPEPPS TOX2 ZC2HC1A PRDX5 PHLDB1 IFITM3 TCF7 TGFBR3 CD58 PXT1 NGRN ANKRD55 FCRL3 TREH SP140 CCR4 CD5 MANBA CLEC16A TRIM71 DRAP1 ASF1A LY86 IL20RA CHST12 BATF FCRL1 LPP SAE1 BCL9L MALT1 ZPLD1 TMEM39A ENTHD1 PRM1 ETV7 ADCY3 BATF3 CD226 TNFAIP8 LRP2 AFF1 STAT3 SHMT1 SLC30A7 SLC44A2 TIMMDC1 IL7R SLC9B1 CXCR4 THADA CDH3 EXTL2 MPV17L2 CYP24A1 TNFSF14 JADE2 WWOX CD69 MYC SYT14 RAD51B CDHR3 HBS1L BCL6 PUS10 MSI2 SLAMF1 SCO2 MAPK1 MAP3K14 BCAS1 HLA-DQA1 MAF TXK CD48 MAPK3 AGBL2 CD6 ZBTB7B IKZF3 IRF8 PTGER4 RGS21 INAVA PRR5L GFI1 ALPK2 BCL10 CXCR5 ZC3HAV1 CD28 IL2RA LEF1 PLEKHG5 ILDR1 IFI30 IL12B
Column: Table_1.xlsx-S2-Unnamed_3
Caption: genes, PubMed ID, sample size, ethical groups, P-value, study accession ID, and platform ( **Supplementary Table S1**)  Click here for additional data file

Genes (20): COL11A2 TNIP1 IL12A CXCR5 HLA-DPA1 HLA-DRB1 STAT4 HLA-DPB1 TNPO3 IRF5 HLA-DQA1 BTNL2 GTF2I HLA-DQB1 HLA-DQA2 GTF2IRD1 HLA-DRA TNFAIP3 HLA-DRB5 BLK
Column: Table_1.xlsx-S2-Unnamed_4
Caption: genes, PubMed ID, sample size, ethical groups, P-value, study accession ID, and platform ( **Supplementary Table S1**)  Click here for additional data file

Genes (10): HLA-DRB1 IL12A HLA-DQA2 HLA-DRA HLA-DQA1 CXCR5 BTNL2 TNFAIP3 HLA-DQB1 STAT4
Column: Table_1.xlsx-S2-Unnamed_5
Caption: genes, PubMed ID, sample size, ethical groups, P-value, study accession ID, and platform ( **Supplementary Table S1**)  Click here for additional data file

Genes (271): FCHSD2 EPB41L2 RPL31 PGA4 ATL2 TFDP3 SSBP3 THADA UBE2L6 KMO PAQR3 IRF1 DYNC1I2 SH3BP5 ACAT2 EEF1E1 PIGH GALNT3 KIR2DL2 SLC14A1 IFRD1 RPSA CEP135 IFNGR1 FCER2 RABGAP1L SPANXB1 PHOSPHO2 FAM133B ITPR1 ADK POTEM KCNH8 SKP1 PPIL4 OR1L3 GNG8 UGT8 FCRL1 PTBP2 ELL2 TVP23B PIGF COMMD10 C20orf144 KRTAP21-1 PLPP5 MTFP1 EIF2AK3 EAF2 DLD TOX PACS2 CCL7 SESN1 CHRM3 NLRC5 ATP10D RAB34 TRNT1 AK9 SKAP2 GAPT PUS3 EHBP1 IVL SENP2 S100A7 CYP1B1 SCN3A CXCL9 NT5E HACE1 STAT1 SLC38A11 TOP6BL IL4R SLC15A2 KHDRBS2 GNGT2 LRBA RNF7 ZNF512 GAB1 TAF9 STAT3 RBM8A CAMK2A CLDN12 LYST C2CD4A LRRC37A3 CCDC28A YEATS4 SSBP2 SAMD9L DCAF16 UQCC2 EVI5 TP53INP1 MLH1 PTK2B MAK MPZL2 MACF1 CT45A5 IL10RA KLHL24 SPRY1 STAP1 TBC1D19 KPNA2 ODR4 MPC2 POLR3G TMF1 ARHGAP32 BMP2K ATP5PD FCRL2 TAS2R31 P2RY14 TAPT1 SCG2 AFF1 TMEM156 MYO1B NBEAL1 ACBD7 U2AF1 TAGAP SYF2 ARL15 VAV3 RIOK1 COXFA4 N4BP2 ABCB4 SMIM14 JCHAIN SCP2D1 GK3 RNASE6 ZBTB6 EIF1B H3C3 LCE1D SOCS3 GINM1 CLK1 THEM4 FLACC1 HSPE1 OR2V2 USP40 RNFT1 SNUPN CD38 TSHZ3 AKAP6 CXCL10 DEFB118 OR1L1 ZNF318 SLC35D4 RPSA2 SATB1 ARID4B CASD1 AFF3 WASF1 ATF5 ZBTB34 ZRSR2 PEG10 ZBTB11 ADARB1 CYB5R4 TEC SP100 SASS6 PNOC KANSL1L AKIRIN2 GATA3 RPL5 DOCK8 KLHL2 OR8S1 MDM4 NFYA PPID HECTD4 MME LDAH DRC8 GABBR1 ABRACL CUL3 MYF6 ZNF326 GCA BNIP1 MRGPRX1 NDC80 FGGY TRAPPC13 NSUN7 TXNDC5 SLC9A9 KRTAP4-12 KCNIP2 OGFRL1 CCDC146 MMADHC CR2 IFT80 RAB33A DZIP3 KHK RPS19 CD247 SNX29 SWT1 WARS1 EZH2 PNISR SNX9 FARS2 LACTB AP4B1 SPINT4 NIPSNAP3B ANO10 TPST1 KBTBD2 PIK3CA TIGD1 PRR4 PFKFB2 GAGE12G TSGA10 WDR19 OR2K2 TBC1D5 COL19A1 DDX53 IL6 SESTD1 KRTAP5-3 TRA2A ATG4C AKR1C1 ZNF382 IL1RAP LAGE3 RASGRP3 CCDC191 MRPS18C CAMK2D THAP5 CHML BTN2A2 RCSD1 WDR35 EFCAB7 SDHC ANP32D CR1 POM121 UNC119B
Column: Table_1.xlsx-S6-Unnamed_4
Caption: genes, PubMed ID, sample size, ethical groups, P-value, study accession ID, and platform ( **Supplementary Table S1**)  Click here for additional data file

Genes (1958): HLA-DQB1 DENND4C LIG3 SLC15A4 AKR1C4 ZIC5 ZNF281 RFLNB TRAT1 POMT1 DPH6 CRK EDAR GRIA4 SPTBN1 AHCYL2 RDH12 LGALS14 TST BRMS1L WLS HROB PATE2 RO60 LONRF1 PEA15 TRAPPC9 TMEM169 TEX14 LMTK1 EIF3M UBP1 ZBED8 NFIL3 EDEM3 ZNF483 TNP2 LSM5 MTRF1L SPIN4 DNAJB5 NT5C SELE MCOLN3 CFAP92 MAMDC2 HS3ST5 SPNS3 TNFRSF17 RPS15A HCCS SERINC5 C10orf90 RPUSD1 NR1I3 STPG1 EEF1AKMT3 FOXJ2 YOD1 AEN BACE2 MTM1 EEA1 NDUFA12 TMEM196 USP30 RPA2 GPRASP1 AGAP2 GALNT1 BAIAP2L1 LRP8 DKK3 GET1 IGF1R KBTBD6 PLA2R1 MKNK1 FIRRM ZNF543 CCDC154 NT5DC1 CCDC13 NACC2 CLTRN TEX2 IL12RB2 FBXO9 LRFN2 DENND1B TCF7L2 SLC9B2 HID1 RASGEF1A STAC ZNF576 GLB1L ZNF497 ADGRL1 FXN DEFB127 CYP1A1 NNT IP6K1 ARHGAP32 CCND2 ODAD1 TBC1D25 FGF11 NIPAL2 IMPDH1 RERE SP6 DMRTB1 LMBRD1 EMCN ZNF34 TPRKB TRMT2A FDXR OXT SLC4A7 ETNK1 KANSL1 PLEKHA2 DISP2 KRTAP7-1 TPCN2 ATP11B MRPL17 DNAAF9 RECQL5 ZFYVE1 SPOP ALDH1A2 ZNF251 ZNF784 ABI1 ACAA2 IGSF8 ZKSCAN7 ID1 PSMF1 TSR1 EVI5L TMEM33 TRMT9B HES1 SPATA31F1 TSTD2 NPHS2 ATP1B2 PSMG1 ZNF326 C11orf21 HES7 ING3 RFX2 SHPK SPMIP10 SAYSD1 NFRKB DHCR24 CD93 LYPLA1 DCTN4 SOAT1 EDN1 ATG2A RNF5 ITFG2 SPRTN ZNF852 ABHD17B AACS KIF1A PDE8B RBMX2 FCHO1 GALNS TMEM232 CAPN11 TIMP2 CLEC4A NAALADL1 GNA14 STRADB NLGN2 NICOL1 TRMT61B SLC25A1 NT5E RPP25 MTRF1 DPH2 ZSWIM2 CUX2 GOLIM4 KIF1B ICAM3 TMEM8B MRGPRX1 LACC1 ANGPTL1 ZNF626 SLC6A13 MAEL PNO1 TMEM132E C1orf54 CIRSR PACC1 DBF4 TAS1R2 ALDH5A1 HNRNPM IPMK RAB27A RUNX3 TES RPS27 TSC22D1 ST3GAL4 ATL2 LMNB2 HERC6 STOM LY75 IL5RA LIN7B ANKMY1 MUC1 ID3 FAM47E GLIPR2 TEX28 BUD31 MYOD1 NAPRT NANOS1 USP32 AVP GYG2 PLEKHF1 CEBPZOS ATP1A4 ABCD3 ITFG1 PTPRO SRSF12 ALG12 PTCH1 STRBP FOXO3 STRN3 ASCC1 FAM229B ZNRF3 CTHRC1 ETFDH ARF4 COL11A2 ZNF133 SLC60A1 MAP1S SIAH2 CHRND ATP8A1 RUFY2 WDR41 APLF GPD2 MINPP1 TRIQK NDP MYLIP TRAPPC13 DAZL NMB CA6 DCUN1D1 SNUPN KIF2B LPAR3 TMEM178A PRIM1 CBLB LRRC8B ZFYVE9 TANC2 MTMR12 SRXN1 SLC16A2 KCNH6 THEMIS IL32 GDPGP1 HPCA DZIP1 LDLRAP1 HORMAD2 ARL2BP MIER1 CRKL TUBB6 CNKSR2 NMD3 FGFBP2 SDHAF1 C3AR1 CTSL CBX5 UBA1 GALNT3 ABCG2 BCKDHB MRC2 H2BC13 ADAMTSL5 PTPRK PRKD3 DRC2 TEAD3 ZNF404 VAC14 FAM76B PARD6B ACOX3 GOLM1 ZNF484 NIPSNAP2 OSBPL1A EMSY CEP55 SDR42E1 SH3BGR PRELID3B RNLS COPZ2 SEMA3G PPP2CB SIRT6 SP5 EXOSC1 DMBT1 POLK HSF2 GORAB SULT1A2 LAPTM4B EFTUD2 VCPKMT DDX3X TSPYL5 COMMD8 IFI35 QTGAL PROK2 CACNA1H FERMT2 PSMD5 BCLAF3 EIF1B OR1F1 LYZ HIF1A JCHAIN HMGN3 CYP8B1 SPHKAP TAF6L NIT2 RNF6 KLF1 CHD9 SPCS3 CLEC16A RTEL1 TRIM35 TM9SF4 POLQ CEBPB GNAI1 CNFN NAA16 HPD CPAP MIB2 DCAF6 RNF157 PUM1 SEC24D SORBS3 KCTD11 MVB12B PDE12 FHL3 KLHL5 TNFRSF8 HDAC2 ASCL2 BTG2 VAMP4 ACRBP CRABP2 PYCR3 FAM114A2 MCM3AP TAS2R40 ORM1 PRB3 WAC BBS10 GPR137B PLXNC1 MAP3K10 SCRT1 CHML PCBD2 LNX1 GSC2 ZNF644 FNDC11 HBZ ZBBX ZDHHC11 ZNF639 CLINT1 PRKAA1 TLCD4 IQCH ZNF708 IFT46 STMP1 MMP28 TENT5A DEPDC4 HOXA2 VARS2 BHLHE40 ENDOD1 OGFOD3 MYRF FABP3 PRSS23 NPW TMX3 USP54 GHRH BCL7A GFOD2 ALDH7A1 REEP1 FASTKD3 GAB2 KIF20A SERBP1 PTTG1 DERL3 SH2D5 CHAMP1 USP29 LANCL3 SNRNP27 CEP72 INSL3 SLC25A32 ZNF579 SIVA1 KALRN SPDYE2 EIF1AX USP27X ARMC12 NTNG2 ALDH8A1 DNAJC10 ASIP RBM28 STYXL1 NLRP3 IL38 CHST2 COX10 PMF1 SLC6A4 TAGLN3 CHST14 CCDC90B TNS2 AP1B1 CLU DRG1 ATF5 FUOM CEACAM19 DUSP11 HBM ZMAT1 ERV3-1 AXL KCNAB3 DSE RDM1 CCDC138 KRR1 GFUS DNAL1 TMEM167A P2RY14 PAPOLA CCDC181 COCH MORF4L2 MIOS SFPQ LTV1 XPR1 TGOLN2 RAB14 PIP4P2 NRIP1 BEX1 SERPINB9 KLK14 SLC44A3 PXYLP1 KRTAP5-9 MYEF2 SLC22A5 KCNN1 CTSW KLHL14 GJA10 HES5 ERRFI1 SIGLEC11 VSIR CD160 MACROH2A1 LRGUK KCNV2 ADRM1 STX10 NIBAN1 COPS4 SUMF1 CEP44 ZNF831 APOE PDE3B ZNF320 UHRF2 GCKR CDHR5 TFAP2A HAGHL ZNF300 PROCA1 INTS10 NUP214 ACE RUSC2 ANGPTL6 SOCS7 ERP44 C11orf97 TET2 CRY1 ZMAT3 GEMIN5 ORC4 KIF7 FERRY3 RCSD1 SLFN12 EIF5 C3orf62 ABRAXAS1 TSPAN12 LIX1L INPP5F MYRIP TFRC NEK11 TRAPPC3 EIF2B2 HMGN4 ZNF467 UBAP1 ADARB2 RIC1 RLN3 TRMU HDIP1 BBOX1 PFN2 UBQLNL MEP1B MC3R CYB5R2 ST8SIA2 HYCC1 MAPK10 ZNF711 PGBD4 IFNA7 SPTY2D1 STK36 HLA-DRB4 ZNF624 ZNF684 C7orf57 FN3K OTUD1 ACSL3 SIGLEC16 ABCD1 YIPF4 HSD3B7 DUSP6 UNC5D ULBP2 PXDNL MCHR1 PIGV LOXL1 SEC62 ARID1A AASDHPPT AURKC WDR37 BIRC6 D2HGDH FDX2 SRBD1 OPN3 DROSHA GALNT16 SPAG9 FZD1 SLC35B1 GHR PABPC4L ID2 PLG TXNL4B C16orf54 IGSF5 LBP MARS2 TUBGCP5 TJP3 AMT PSMA5 ACSS1 MCCC2 ACACB GRAMD4 TRIM40 MEX3C CIB4 ST13 IL4R KATNB1 MTERF3 PKD2 ZFC3H1 INTS14 GNB3 ANO10 GLMN KASH5 RIPK2 TENT2 ACO1 NEK10 BIVM RABGAP1L ERI1 AHNAK TREML2 FBLN5 ABI3 SYNGAP1 TBC1D8B PGAP1 DUX1 SAMD8 SLC31A1 TTC5 QNG1 ARHGAP18 ADRB2 RPRD1B AMD1 PM20D1 MYL6B TRIP12 CC2D2A TPH2 PELI1 C1QBP KDM1A FNDC5 NUDCD2 METTL21A MYNN ZNF277 ACSBG1 MFF RNF14 PAOX PABIR1 MTMR6 PRDM1 LRRC25 HSPB9 ADIPOR2 SERPIND1 PI16 TMLHE PTPRN2 AGAP4 AZU1 ANGPTL7 SRF FBXO30 PDSS2 HDGFL3 SEC14L5 DMTF1 MGME1 RBBP4 HAVCR1 CAPN15 SEPTIN7 AKR1C3 GMCL1 POU4F2 HLF INTS8 MITF RBMXL2 APBA2 PROM2 GEMIN8 C1orf53 NEXMIF CES4A SPHK2 NME9 NDUFB5 BRINP3 GGTLC1 FEM1B KRTAP4-5 WIF1 KCTD12 RBM3 CHCHD3 ZFTA SLC49A3 EIF3J CASP8 KHDC4 FUT4 RAB11FIP5 TOLLIP ARRB1 OR10H2 NCDN MTOR NEURL4 NMUR2 SMIM22 MGRN1 GPC2 SSTR4 ARMCX5 HOXC10 CERS4 TUBG2 SLC35G3 MMAA MCM9 LHX3 OR2A4 MORC3 CBL CRLF3 TANK HM13 MLLT3 TMEM119 C4BPB DNTTIP1 TMEM150A SETX PIGQ TRPV6 TBXA2R NBEA PSMB7 RAB18 KLK1 ACSL4 KLK8 FABP1 TWIST2 NODAL EED DCHS1 KLHL42 MEP1A ATAD2B CLCN2 CCDC126 NXT2 SATB2 SGK1 TNFSF4 WASF1 GJA8 IFT52 ORC6 NDFIP1 OR12D2 PJA2 ITGAM FKBP6 FUNDC1 SPRR4 TMEM45B PATL2 PHF20L1 MAGEE1 MYB NSMAF NYAP1 MROH9 RBM25 MPIG6B PYM1 SLC33A1 HELLS DUSP21 ZNF16 SMIM8 DHX8 TYRO3 MAPK6 CUBN STX3 MIS18BP1 CLASP2 SMARCAL1 EVA1C CEP250 S100A10 KPNA3 ASNSD1 KATNAL1 ZFYVE28 PPP1R10 FCGR2C PLGLB2 KLF9 CTSA ANO8 PCDHB14 UBTD2 H2BC15 TRIM45 ZACN ST3GAL3 CNNM1 RNF122 IGSF9B NAP1L5 GABARAPL2 CKM HES6 AEBP2 ARHGAP5 CCDC3 PSMA2 JKAMP ATP1B3 HELB MAP7D1 MGAT5 OR1J4 RNF32 CABYR PLD2 PIK3CB LSM14A ABHD17C ACSF2 UBE2E2 RHOQ CCNB1 HTN1 KCNG4 DNAJB9 FDX1 C12orf43 SLC17A1 POLR2J2 SPMIP2 BMPR2 FBXL5 TMCO2 GSC GLDC YEATS2 PHIP LRP4 C14orf119 HOOK3 FOXN2 MGP IL10RB TRAM1 ANKRD36 EEF2KMT GBX1 SNTB1 HSH2D C1orf52 SOX12 VTI1A RIIAD1 DPH7 TMF1 SLC30A3 SYNGR3 RCHY1 CCDC9 COX11 THEMIS2 CFAP276 FGF10 TIMP1 PLBD1 TUT4 PIGA PECAM1 AGO3 ERI2 CPNE3 CLHC1 TBC1D17 WDSUB1 BOD1L2 CCDC15 SIM2 IL6ST ISM1 MS4A3 RGS9 TRIM3 WEE1 RDX ABTB3 MXI1 BEX5 BBS12 SRSF10 ACTR3 DCLRE1B POGK GATA3 TASOR GTF2E1 KIR3DL3 ZFAND3 PARP15 TMEM254 PLPPR4 RBM46 EXD2 ZBTB26 BTN2A2 ZNF653 MYL12A PLEKHG6 FOXQ1 WNT2B DDHD1 LMO2 ZDHHC17 MAOB EIF4ENIF1 WBP4 APOBEC1 CENPV FKTN CIAPIN1 REM2 ZNF585A MYO1H CAB39L TGM4 MUC5B SERPINF1 PEX1 ABRACL C10orf62 METTL3 CDC42BPG TSEN2 RC3H1 IGFBP6 RFTN2 RTL5 CYP2A13 CD109 SMIM17 RAD23B GPR155 EPOP VMP1 TMX1 CAD DNAJB7 SMIM15 API5 CNGA1 KIF5A CCNY PLXNA1 PRKCE TMEM170B CCT8 B4GALT7 STK38L MICALL2 COBLL1 GNPDA1 MRPL9 BMERB1 CPXM2 ERLIN2 ILF2 CLCF1 ECT2 ANKRD46 ZDHHC23 ANKRD16 ASTN2 ATG4A CFB PVRIG IFI27L1 UTP11 MAP2K1 HACD4 BTD TANGO2 ANKRD13A PCDH8 FAM228B ARHGAP12 TBR1 UBOX5 PTEN DYNLT2B SLAMF8 SPMIP6 BAAT ACAT1 IPCEF1 CHEK1 TBL1Y LIG4 TMEM263 CX3CL1 CCN2 ERAP1 RAP1GAP2 IL17D C12orf75 RSPRY1 DIP2C TMUB1 RAB13 SLC2A9 NLRC4 NRG2 SOCS3 PARP8 CYGB IVNS1ABP EIF4E2 ZFYVE27 RBM18 GPX7 PHKB KIR2DL2 NDRG2 CRY2 BLTP2 CABP4 DCP2 SENP7 ZCCHC3 EDN3 ARL2 IGF2R ZNF391 ULK2 SPINK5 RBM45 ZFP30 SYNM LAIR2 CNNM4 SGO2 SPON1 KLLN GMPPA MUC20 KBTBD11 LACTB2 ST6GALNAC2 KLK10 ZNF829 RBKS NDUFAF4 TMEM163 MICOS13 LSM8 LRRC59 GDF9 CMTM5 SFRP1 TTC12 PEX5L PAQR6 MAP1A ANK2 PHLDA1 A1BG VEZT FAM133A MISO1 CASP8AP2 SLC1A6 CYP2J2 ZC3H14 PAQR7 RTN3 CXCL10 BLOC1S2 AKAP11 CCP110 PLEKHA4 TSSC4 MYL1 RAB3A MED8 UBL3 CISD1 C1QTNF3 SGTB NUP42 RGCC MARK4 PPP4R1 ADGRG4 GDPD5 HSD17B8 RPS6KB1 ETNK2 PARG STAM NCOA6 HOMER1 CHMP6 CHRDL1 SLC35B3 ALG10 EFCAB7 NKX2-3 GTPBP3 ZNF18 MECP2 SAMTOR KRT2 BMP2K KLHL15 GAN SLC60A2 CEBPD GGACT RNASE6 KDF1 PNLIPRP2 S100A12 ZNF749 GLS2 CDC50B ZC2HC1A BTBD8 ITGA4 PNKD CHORDC1 NRROS SLC27A1 PMCH IGFL2 SNX10 USP25 FAT1 PRLR ANXA9 HRAS FRS3 TIMM9 DUSP19 DHX33 GRSF1 ZNF688 HPR DUSP15 SLFN13 UTP4 KCNIP4 RAB1A SOAT2 SACK1G TPSD1 CENPC DCAF17 UBASH3A OTUD3 CRIM1 GCG MAN1A1 SLC47A1 FLCN TMEM225B LUC7L3 ACTL7B PPP1R3A ZNF606 ACKR4 VPS53 DLC1 SDC4 GTF3C2 TRPM2 ELOA2 DOCK6 GPR87 MAP4K5 ZBTB10 L3MBTL1 SMC1B CASD1 DNAI7 C5orf22 KIT CDK2AP1 PCDH19 ZYG11B TET1 EML5 SH2B2 ABCC2 TRAPPC2 TOB1 STXBP5 RBMXL1 CAMK2G SLK DCLRE1C GNA13 ISG20L2 C22orf15 ENKUR SMDT1 MRPS12 PON1 CELF4 CCSAP KLF17 DCAF12L1 MACC1 MRPL2 FAM110C KIAA1328 NBDY C14orf93 IFNA21 SCAF4 C1R NOD2 HDAC8 ZC3H10 SURF2 AADAC PHLPP1 NPDC1 STK3 ART1 TBPL1 RRAS F3 IL27RA ZNF30 FAM13A ZNF2 SLMAP CD70 CARMIL1 B3GALNT2 IVD RASA3 TCEAL7 RLF GBA3 TRMT61A TRIP10 RALGPS1 COL24A1 SHPRH GPR160 GUCA2A EXTL2 ATP6V1B2 SH3YL1 AKAP9 ABCG1 LSMEM1 HDHD2 CEP19 CEMP1 RDH10 DHRS7B GLIPR1L1 PAX7 LMTK3 CLGN EXOC8 TSNAX PVALB RASSF6 ATP6V1D TMEM59 MRPS18C NAALADL2 NKD1 DEFA6 MICAL2 MBNL3 SREK1 SPSB2 BEND4 TMPRSS11D FCER1A RITA1 LMNA C4orf36 PPP4R2 GPSM1 BNIP1 KLHL12 CGREF1 CCNP VPS52 SVIL TFB2M ZBTB22 LARS2 POFUT3 DOCK10 RBM8A TPM2 TXNL4A CRELD1 PIP5K1A CXCL14 WTAP KIAA1549 PLCXD2 HSDL2 AGBL2 MFSD6 MPP1 WDR12 CNOT11 ARL14EP AGO2 ZNF780A SLC38A7 MEI1 TNNC2 CCN6 IL22 TNNT2 GEMIN7 B3GNT3 ARPC5 SYCP2 FRMD4B TAB3 RRM2B ALAS1 PITPNM3 PSD3 UCP1 DPYSL2 U2AF1L4 ARHGAP17 TATDN1 ZNF417 PSPH ZNF518A ZNF548 PEX26 CBX4 TOMM40 TBK1 SRRM5 CD83 MYO5C FBXO44 CUL3 ZC3H12D POP5 DNAJC12 ZNF345 WDR49 CDC42BPA DHX34 PAGE5 EDA SUMO4 SERPINB8 GDF11 FREY1 SIAH1 RTKN2 SPINDOC CSRNP2 GTF2IRD1 LRRC4 BOLL PABIR3 SNX27 OR3A3 NR4A1 AKR7A2 CCL20 CDK8 BCL9 NFKBIL1 ZFAND5 ZNF609 LRIT1 SSC4D PGM2 PABPN1 SP2 LGR6 CENPF CRYGA JHY BEST4 NAF1 GFM2 ILKAP SPIRE2 KRABD4 LRRC37A2 MAP4K3 POPDC2 MAGEC3 TIMP4 TMED10 BZW1 ALOX12 SAMD4B NADK2 PTDSS2 SLC16A8 LRRTM2 MYO6 ACSL6 ACTMAP SAPCD2 CPSF1 NRAS HCRTR1 PLXDC1 GRINA CDHR2 FCGBP NGRN S100A11 SHQ1 WNT16 KBTBD3 DET1 TSPAN4 EIF3C SLAMF7 SCGB1D1 COX7B2 NLRP5 TXNDC15 PDE7A TAS2R19 ABCF2 SLX4 CSRP3 MTF2 MICAL3 GFM1 SLC25A16 MICU3 ZNFX1 UTRN APOA4 CDC16 ARL13B GRAMD2B TRIM51 SLC71A1 VWA8 MTERF2 TTC27 AASDH OR1D5 PEX2 GPN2 SPAG17 CTSK BCAR3 S100A5 CDKAL1 PYGL OTX1 SLC25A23 ACBD5 OTUD6B CYP26A1 STMN3 AIG1 ESPN AFG2B TENM4 AIRIM BCR KLHL35 CD164 BKGD ALKBH4 LENG1 THAP9 ZNF623 NFKBID COMMD10 STRAP EIF2AK3 ARL6IP6 C19orf84 EGFLAM KRT75 TGFBR2 REPS2 LXN CREB3L2 NCKAP5L CCDC38 ABCA1 GGTLC2 SLC35F2 NUCB2 IL1RAP HSD17B11 BPIFC OXA1L TM2D1 PLA2G4C RLIG1 ZSWIM6 MRGPRX2 PHKA2 TTC7A ZCCHC18 LTBP3 NKIRAS1 VPS41 RNFT1 TMEM42 PRDM7 ALDH6A1 NT5M PAMR1 LRPAP1 ARPC1A CRACR2A UBE2Q1 RCBTB1 KLHL18 RAB21 ZNF549 HLA-DMB GJA3 PAN2 RNF2 FOSL2 AARS1 ACAD8 FXYD7 AHNAK2 BACH2 CELA1 ZNF236 CEP68 ADAM23 STS FNIP1 TMEM218 KLHL8 FSTL3 ZNF33A MMADHC AMPH RARRES1 TRIP4 BBS7 KLHL32 HIVEP2 ABLIM3 EPHB1 DMXL2 C9orf72 PPP2R5A FERMT1 EIF2S3 C2orf68 KLHL27 UPK1A CPNE9 CHPF LPAR2 LDOC1 ACVR1B CDPF1 C1orf226 ZXDB CYP11B2 HELZ FOXA1 MAPK8IP1 MRPL45 NMNAT1 MCEE TAS2R3 SMAD5 DNAH6 MMD2 PELI3 ACTN3 GSPT1 BHLHE23 ANKRD6 TBC1D8 ANKDD1A APC HIVEP1 CAPZA3 PJA1 CACNA2D2 CCRL2 RNF11 PPP1R2 CFL2 ZNF35 ITPRID2 COG7 CAPSL SLC49A4 MPZ ANKRA2 DMAC2L CEP70 GCA HGD SYT8 CMTM3 GREM2 GOLPH3L RGS16 TCF12 PLEKHA6 GALNT9 SPAG1 ISLR TMEM71 C4orf33 ZNF740 LCN15 CHFR SPATA9 UCHL5 PCDHGA10 UCMA POLR1B INIP DLG3 LGALS13 IFRD1 MFHAS1 MTX2 ZFP1 ZNF91 TMED4 GAPVD1 PRKCI INHBE SIRT3 IDUA CYSLTR1 ABCE1 ELF2 DHRS3 MCM2 MMP19 PLEKHF2 ST6GAL2 TADA1 ZNF266 SLC25A42 PHC2 RASGRP3 ZNF346 GNMT STK33 CCL27 CST6 TERB1 SEMA4G MED30 PCBP4 KDM8 METTL9 MROH1 HMGB4 BTBD2 CCZ1B LRRC20 GPR157 VPS33A DCP1B MAS1 EXT1 TMEM67 RNF185 MFSD1 SLC35A5 OR10H3 CYYR1 CPSF6 STARD4 ERMP1 PPP1CC ENC1 RBFA PTRH1 HK2 ARFGEF2 CYCS DHRS11 IL17RB SUDS3 USP21 WDR88 IL17B ZNF891 ATP6AP2 LRRN4CL SRGAP2C TRPC7 KIF12 NFE2L2 MMP7 ECRG4 TMEM266 UTP23 ITCH SLC22A1 TRPC5OS KCNJ3 BTBD18 EFR3A PEX13 FH C1D PLCD4 AGL MYPOP PLPP5 RASSF2 CSMD2 EZH2 CIITA ZNF765 GSE1 GCNT4 RIMS1 GJB3 SLC16A14 MALRD1 CEACAM1 DRAXIN PDP2 F5 HPGD RAB22A ZFP57 CSRP2 SRPX ARFGAP3 ZNF621 UBXN10 PARD6A RPA1 NUBPL SGPP1 PHETA2 MCRIP2 REN PRSS21 HECA DTD2 THRSP AMOT MACF1 BUB3 PFKFB1 NUP133 CPS1 AIMP2 TEK AGFG2 FOXRED1 ZKSCAN4 USP49 ZBED6 ZNF592 IRF5 ENTPD7 SPINT3 GNAI3 ARFGEF3 PPP2R3A SLC30A2 TOP3A NOXA1 CLDND1 MOB3C SMARCA1 ZNF274 LEMD1 RSPH3 BPIFA1 CPSF7 MTUS1 TRO RPP25L PLPP6 TBC1D16 YARS2 SMYD3 SLC39A10 ESRP1 PRF1 PGGT1B ABHD4 AKAP19 UNC45B PTBP3 KBTBD8 SYNE2 PSG1 RFX6 AFG2A DERA USP16 DBR1 BORCS5 RAB11FIP1 TRIM59 FRMD7 ACBD4 SRD5A1 TSSK4 KIAA0319 SULF2 ANKRD53 FGB DCAF12L2 EPB42 TMCO5A PTDSS1 CISD2 OXCT1 FAM194C CASP12 PSMD6 GBP2 UBE2G1 TM7SF3 FNIP2 LMO4 P4HA3 SPRED1 HIF1AN BRMS1 FBXO24 PGBD1 LRRC3B ZBTB34 TBCCD1 ITGB1BP1 TTN THRAP3 ZDHHC21 RTN4 ZBTB41 CARD11 SUSD5 BCL2L14 CLYBL ZNF395 SLIT3 KLF6 DDX18 IL21 NINL HS3ST4 KRTAP11-1 MBTD1 MKNK2 GOPC BMF TMEM121 STXBP5L PHF12 TEX38 RUBCN DUSP5
Column: Table_1.xlsx-S6-Unnamed_8
Caption: genes, PubMed ID, sample size, ethical groups, P-value, study accession ID, and platform ( **Supplementary Table S1**)  Click here for additional data file

Genes (19): TOP2A KEAP1 CHRNA10 S1PR5 RRM1 FCGR1A HLA-DRB1 POLA1 FCGR2B S1PR1 ICAM1 CD52 MS4A1 POLE2 DHODH C1QA IL2RA ITGA4 IFNAR1
Column: Table_1.xlsx-S8-Unnamed_1
Caption: genes, PubMed ID, sample size, ethical groups, P-value, study accession ID, and platform ( **Supplementary Table S1**)  Click here for additional data file

Genes (14): IL2RB S1PR1 POLE S1PR5 S1PR3 FCGR2A RELA C1QB RRM2 MS4A1 POLE3 FCGR1A FCGR2C HDAC1
Column: Table_1.xlsx-S8-Unnamed_2
Caption: genes, PubMed ID, sample size, ethical groups, P-value, study accession ID, and platform ( **Supplementary Table S1**)  Click here for additional data file

Genes (8): POLE4 C1R S1PR4 FCGR3B FCGR3A PNP C1QC RRM2B
Column: Table_1.xlsx-S8-Unnamed_3
Caption: genes, PubMed ID, sample size, ethical groups, P-value, study accession ID, and platform ( **Supplementary Table S1**)  Click here for additional data file

Genes (38): BTK CD40LG TNFSF13B IL1R1 EPX RGMA IL17A AR BCR HRH3 HRH1 ACE2 CD52 CCR2 IL12B IL1B PRKAB1 DDR1 MS4A1 CD80 PDE4A PPARG CD19 ESR1 CYCS PSMB5 IMPDH1 HMGCR RORB VEGFA NQO2 DRD2 TNFRSF13C PDE4D ITGA4 PDGFRA MTNR1A HDAC2
Column: Table_1.xlsx-S8-Unnamed_5
Caption: genes, PubMed ID, sample size, ethical groups, P-value, study accession ID, and platform ( **Supplementary Table S1**)  Click here for additional data file

Genes (24): KIT IMPDH2 MAOB CALM1 ESR2 CASP1 ALOX5 ETFDH CHRNA4 PDE4B NR1I2 ABL1 MTNR1B ESR1 CD86 PDE3A NOS2 ITGAL GRIN3A CALR IL23A TLR7 PDGFRB CNR2
Column: Table_1.xlsx-S8-Unnamed_6
Caption: genes, PubMed ID, sample size, ethical groups, P-value, study accession ID, and platform ( **Supplementary Table S1**)  Click here for additional data file

Genes (17): TLR9 SHBG NR3C2 NTRK1 CSF1R MPO CHRNA7 ESR1 CASP3 CHRNA3 PTS MMP9 RET ASMT GPD1 PDE4C HDAC2
Column: Table_1.xlsx-S8-Unnamed_7
Caption: genes, PubMed ID, sample size, ethical groups, P-value, study accession ID, and platform ( **Supplementary Table S1**)  Click here for additional data file

Genes (5): TLR9 CHRM1 TLR7 CHRM4 CHRM2
Column: Table_1.xlsx-S8-Unnamed_10
Caption: genes, PubMed ID, sample size, ethical groups, P-value, study accession ID, and platform ( **Supplementary Table S1**)  Click here for additional data file

Genes (22): CD40 ICOSLG CRBN TNFSF13B ITGAL IL7R TNF LILRA4 SYK BTK CHRM1 CD80 TNFRSF13C JAK1 CD28 IL1R1 MS4A1 FCGR2B FCGR1A IL12B IMPDH1 IL6R
Column: Table_1.xlsx-S8-Unnamed_12
Caption: genes, PubMed ID, sample size, ethical groups, P-value, study accession ID, and platform ( **Supplementary Table S1**)  Click here for additional data file

Genes (10): IL17A JAK2 TNF FGFR2 IMPDH2 LTA CD86 FCGR2C FCGR2A ITGAX
Column: Table_1.xlsx-S8-Unnamed_13
Caption: genes, PubMed ID, sample size, ethical groups, P-value, study accession ID, and platform ( **Supplementary Table S1**)  Click here for additional data file

Genes (6): PTGS2 JAK3 NFKB1 FCGR3B FCGR3A PTS
Column: Table_1.xlsx-S8-Unnamed_14
Caption: genes, PubMed ID, sample size, ethical groups, P-value, study accession ID, and platform ( **Supplementary Table S1**)  Click here for additional data file

Paper: PMC8959321
